Gene lists read by software from the paper's tables and supplementary files (Rummagene). Names were converted to human gene symbols, whatever the organism studied; row order is not kept.

Genes (6): C2, C3, C4A, C5, C6, C7
Column: BMRI2018-6062520.nxml--Candidate
Caption: like domains that end on the motif of X-X-[R/A/E/K]-X-X-[G/X]-G. Eight candidates were finally selected (**Table 1**)  Eight candidate proteins selected with UBL motifsC1C2C3C4C5C6C7C8P1

Paper: PMC6136576
